Paper: PMC4350512
Source: Rummagene, which extracts columns of genes from supplementary tables. Genes are given as human symbols even where the study used another organism, and not in the table's order.

Column: tp2014103x2.xls-supp1-Gene
Caption: Click here for additional data file
Genes (36): AMT, GLRA3, GLUD1, SHMT1, GRIN2C, VIP, PER2, GRIN2B, GLRA2, DLD, BMAL2, GRIN2D, PPP3R2, GRIN2A, ADORA2A, ADORA1, FDXR, SLC29A1, MTHFR, BMAL1, SLC1A2, GLUL, GATA4, GLRB, SHMT2, GRIN1, GLDC, GRIN3A, SLC6A5, GCSH, GOT1, GRIA3, NPY, GLRA1, SLC6A9, GRIN3B
